Paper: PMC10117161 (part 2 of 2)
Source: Rummagene, which extracts columns of genes from supplementary tables. Genes are given as human symbols even where the study used another organism, and not in the table's order.

Column: hmg-2022-ce-00614_hernandez_supp_table_1_ddac303.xlsx-Gene_lists-iBMEC_down
Caption: and Biological Processes (Fig. 2B) on matrix-related genes represented in the iAstro DEG list. **Supplementary Material, Table S1**  Click here for additional data file
Genes (1379): AADACL3, AATF, ABCA12, ABCA5, ABCC4, ABCG2, ABHD17C, ABRAXAS1, ABTB1, ACAD10, ACAD9, ACBD7, ACER2, ACHE, ACSL4, ACSL5, ACY1, ADA, ADA2, ADAM12, ADAM8, ADAT2, ADCY5, ADGRG6, ADHFE1, ADSS2, AEBP2, AEN, AFAP1L1, AGAP3, AGAP9, AGTPBP1, AHNAK2, AHRR, AIFM1, AK4, AKR1C1, AKR1C2, ALCAM, ALDH1A3, ALDH1L1, ALDH6A1, ALDH7A1, ALDH9A1, ALOX15, ALPK2, AMMECR1, AMPD2, AMPD3, ANK1, ANKLE1, ANKRD23, ANKRD33, ANKRD33B, ANKRD46, ANKZF1, ANO10, ANO6, ANO9, ANOS1, ANXA11, AP1G2, APOB, APOBEC3B, APOBEC3C, APOBEC3F, APOBEC3G, APOC1, APOL2, APOO, APOOL, AQP3, ARAP3, ARHGAP18, ARHGAP8, ARHGEF28, ARHGEF5, ARL15, ARL4D, ARMCX1, ARRB1, ARRDC2, ARRDC3, ARRDC4, ASXL1, ATG16L2, ATG4A, ATG4C, ATG9A, ATG9B, ATL3, ATOX1, ATP10B, ATP11C, ATP1A2, ATP2B1, ATP6AP2, ATP6V0A4, ATP6V0E1, ATP6V1B1, ATP6V1E1, ATP6V1F, ATP6V1G2, ATP8B1, ATP8B4, AURKC, AVPI1, AZIN2, B2M, B3GNT7, B4GALNT3, BABAM2, BACE1, BAG4, BAHD1, BBS2, BBS9, BCAT2, BCL6B, BCLAF3, BCORL1, BCS1L, BDH1, BEAN1, BET1, BEX2, BEX3, BEX4, BKGD, BLCAP, BLVRB, BNIPL, BORCS6, BRAF, BRD2, BRD8, BRWD1, BST2, BTG2, BTN3A2, C12orf76, C19orf33, C19orf38, C1QL2, C1QL3, C1QTNF1, C1QTNF6, C20orf204, C21orf140, C2CD2, C3orf52, C6orf62, CA11, CA5B, CAB39, CACNA1F, CACNG4, CACNG8, CALB2, CALCOCO2, CALHM4, CALHM5, CALM3, CAMK1G, CAMLG, CAMTA2, CAPN3, CAPS, CARD10, CARD11, CARHSP1, CASK, CASP10, CASP8, CASQ1, CBLB, CBR3, CBX7, CC2D2A, CCBE1, CCDC163, CCDC169-SOHLH2, CCDC183, CCDC28A, CCDC47, CCDC60, CCDC69, CCDC77, CCDC8, CCDC88B, CCL2, CCND3, CCNDBP1, CCNG1, CD14, CD22, CD274, CD40, CD44, CD74, CD79B, CD82, CD99L2, CDC42, CDC42EP4, CDC42EP5, CDH12, CDIN1, CDK16, CDKN1A, CDKN1B, CDKN1C, CEACAM1, CEBPA, CEBPB, CEL, CEP120, CEP192, CFAP43, CFAP70, CFLAR, CGN, CHCHD2, CHCHD7, CHM, CHMP4B, CILK1, CIRSR, CITED4, CKAP2L, CLCN1, CLDN10, CLDN15, CLDN2, CLDN3, CLDN4, CLDND2, CLIC1, CLINT1, CLK1, CLK4, CLPX, CLU, CMBL, CMTM3, CMTM7, CNNM3, CNOT12, CNR1, CNTNAP2, COL4A5, COLEC12, COP1, COQ8A, CPAMD8, CPS1, CPVL, CRAT, CREBRF, CREM, CRIP1, CRY2, CRYL1, CSF1, CSF2RA, CSF3R, CSKMT, CSNK1D, CTC1, CTDSP2, CTDSPL, CTNND1, CUL4B, CXCL16, CYBRD1, CYGB, CYLD, CYP19A1, CYP2S1, CYP3A5, CYP3A7, CYRIA, CYSTM1, D2HGDH, DAB2, DAPK1, DAPK2, DBNDD1, DBNDD2, DBP, DCAF11, DCAF12L1, DCAF17, DCAF4, DCDC2, DCP1A, DCP1B, DCP2, DDR2, DDX3X, DEDD2, DENND4A, DGLUCY, DHRS2, DHRS7B, DIAPH2, DLG2, DMAC1, DMD, DMXL2, DNAI3, DNAJB1, DNAJB6, DOCK11, DOCK9, DPPA2, DQX1, DRC4, DRC8, DTX3L, DTX4, DUSP11, DUSP15, DUSP16, DUSP23, DVL1, DYRK2, EBI3, ECI2, EDA2R, EDARADD, EDC3, EDNRA, EDNRB, EEF2, EEF2K, EEIG1, EEIG2, EFCAB13, EFEMP1, EFHD2, EFNB1, EGF, EHD2, EIF1AX, EIF2S3, EIF3C, EIF3CL, EIF3D, EIF3E, EIF3M, EIF4A2, EIF4B, ELAC2, ELF3, ELMO3, ELOVL6, ELP2, EMC2, EML2, ENDOV, ENHO, ENOX2, ENPP1, EPB41L1, EPB41L4B, EPHA1, EPHB3, EPHB6, EPM2AIP1, EPSTI1, ERAP2, ERBB3, ERCC5, ERLIN1, ESD, ESPN, ESRRA, ETFA, ETHE1, ETS2, ETV4, EVA1A, EXOC3, FAM110A, FAM120C, FAM131B, FAM156A, FAM199X, FAM219A, FAM8A1, FAS, FAT2, FAXDC2, FBXO32, FBXO8, FBXW2, FCGRT, FCHO1, FDXR, FGF2, FGFR3, FKBP1A, FKBP5, FLVCR2, FLYWCH1, FLYWCH2, FMN2, FNDC5, FOXA3, FOXJ1, FOXJ3, FOXK1, FOXO4, FRA10AC1, FRAT2, FRMPD3, FST, FSTL4, FTH1, FTL, FUNDC1, FUT4, FXYD3, FZD4, FZD5, FZD7, GABRE, GAGE10, GALT, GAS1, GAS6, GATA2, GATA3, GATA6, GBGT1, GDF11, GDF15, GDPD5, GEM, GEMIN8, GFPT2, GGA1, GINM1, GJA3, GJA5, GJD3, GLDC, GLE1, GLUD1, GMDS, GNG12, GNG2, GNPDA1, GOLGA1, GOLGA8B, GOLGB1, GOLPH3L, GORASP1, GOSR1, GPAT4, GPC3, GPC4, GPD1L, GPHN, GPHRA, GPR155, GPR160, GPR173, GPR20, GPR26, GPR50, GPRC5B, GRAMD2A, GRAMD2B, GRB7, GRIN2D, GRIP2, GRIPAP1, GRK5, GRSF1, GSDMB, GSDMD, GSKIP, GSN, GSTK1, GSTM2, GSTM4, GTF2H2, GUCY1B1, GUCY2F, HACD4, HACE1, HADHA, HAPLN1, HCAR1, HCAR2, HCN2, HDAC10, HDAC11, HECTD3, HERC3, HERC5, HERPUD1, HES2, HIBADH, HIC2, HK1, HLA-DOA, HLA-DQB1, HLA-E, HM13, HMGA1, HOXA5, HOXC13, HPRT1, HPSE, HRC, HS1BP3, HS6ST2, HSBP1L1, HSD17B11, HSD17B4, HSD3B1, HSPA1B, HTR1D, HTT, HYCC2, ID1, IFI16, IFI27L2, IFIH1, IFITM1, IFITM2, IFITM3, IGBP1, IGDCC4, IGF2, IGFBP4, IGFBPL1, IGIP, IGSF1, IK, IKBKB, IKBKE, IKZF4, IL13RA1, IL16, IL2RB, IL32, ILRUN, IMMP2L, IMPDH1, INF2, INKA2, INPP5D, INSR, INTU, IRF1, IRF2, ISCU, ITPKC, ITSN2, JADE2, JADE3, JARID2, JMY, JRKL, JUP, KAT2B, KATNAL2, KCNAB1, KCND2, KCNE5, KCNF1, KCNG1, KCNJ10, KCNK5, KDM1A, KDM4C, KDM5C, KDR, KDSR, KHDC4, KIAA1143, KIF13B, KIF21A, KIF3B, KIZ, KLHL13, KLHL15, KLHL24, KLHL35, KLRC2, KLRF1, KRT15, KRT19, KRT81, L3MBTL3, LAMA1, LAMP3, LAP3, LAPTM4B, LARP6, LDAH, LEFTY1, LETMD1, LGALS3, LGALS3BP, LGALS8, LGI2, LGI4, LHFPL4, LHX5, LIFR, LIG3, LITAF, LMBRD1, LPAR3, LPAR5, LPXN, LRCH2, LRCH4, LRRC23, LRRC37B, LRRK1, LRRTM4, LTAP1, LTBR, LURAP1, LY6E, LY6H, LYG1, LYPD3, LYPLAL1, LYRM1, LYST, MACROD1, MAGED2, MAGEH1, MAGI2, MAN1A1, MANSC1, MAP3K13, MAP3K3, MARCO, MARK3, MARVELD1, MARVELD2, MASP1, MBLAC2, MBNL3, MBOAT1, MBOAT2, MCOLN2, ME2, MED18, MEF2A, MEIOC, MEIS1, MEIS3, MERTK, MEST, METTL15, METTL27, MFAP5, MGAT4A, MGLL, MIB1, MICU1, MICU3, MID1IP1, MID2, MIER3, MIF4GD, MKNK2, MKRN1, MLF1, MLKL, MLN, MMRN2, MOCS1, MORC4, MORF4L2, MOSPD1, MOV10, MOXD1, MPP1, MPPE1, MPRIP, MRE11, MRPL14, MRRF, MTA3, MTM1, MTMR1, MTMR7, MUC12, MUC16, MUC19, MUC3A, MVB12A, MXD1, MXI1, MXRA8, MYBL1, MYCT1, MYH7B, MYL5, MYO15B, MYO18A, MYO5B, MYO7A, MYOF, N4BP2L1, NADSYN1, NAGK, NAIP, NAMPT, NAPRT, NARS1, NBPF1, NBPF15, NCAM2, NCEH1, NCOA4, NDFIP1, NDUFAF2, NDUFV1, NDUFV3, NECTIN1, NECTIN4, NEDD4L, NEURL1, NFATC1, NFKBIA, NHLRC3, NHS, NID2, NINJ1, NIPSNAP1, NIPSNAP2, NIT2, NKD2, NKPD1, NLGN3, NLGN4X, NLRC5, NLRP2, NMD3, NMNAT2, NNAT, NOA1, NOL3, NOL4L, NOS2, NOTCH1, NPEPPS, NPIPA7, NPIPA8, NPNT, NQO2, NR2C1, NR2F2, NR6A1, NRK, NUDCD3, NUDT12, NUDT4B, NUPR1, NXPH4, NXT2, NYAP1, NYNRIN, OAF, OCRL, OFD1, OGDHL, OGT, OLFML1, OMA1, OPHN1, OR2A4, ORAI3, ORMDL3, OSBPL3, OSBPL6, OSR1, OTUD5, OVOL1, OXTR, P2RX3, P2RX4, PABIR2, PABIR3, PABPC1, PABPC1L2B, PABPC4, PAIP2B, PAK6, PANX2, PAOX, PAQR6, PAQR7, PARP9, PATL1, PC, PCCA, PCDH1, PCDHB10, PCDHB12, PCDHB13, PCDHB14, PCDHB16, PCDHB8, PCDHB9, PCDHGC3, PCMTD1, PCTP, PCYT1B, PDCD4, PDK2, PDK3, PDPR, PDRG1, PDXDC1, PDZD2, PDZD7, PEA15, PEF1, PEX12, PEX6, PGF, PGS1, PHF6, PHGDH, PHKA2, PHLDA2, PHLDB3, PIGA, PIGZ, PIK3IP1, PIM2, PINK1, PIP4K2A, PISD, PITPNC1, PJA1, PJVK, PKN2, PLA2G12A, PLAC8, PLAG1, PLAU, PLCB1, PLCB4, PLCD1, PLCXD3, PLD5, PLEKHA6, PLEKHF1, PLEKHH2, PLIN2, PLSCR1, PML, PMPCB, PNMA8B, PNPLA2, PNPLA8, PNPO, PNRC1, POFUT1, POLA1, POLI, POLM, POLR1D, POLR2F, POMZP3, POTEF, POU2AF3, POU2F3, PPA1, PPIL3, PPM1A, PRDX4, PRKCD, PRKX, PRMT2IP, PRNP, PROM2, PRPF38B, PRPS1, PRPS2, PRR5, PRRG1, PRRG4, PRTG, PRXL2A, PSD4, PSG2, PSMB8, PSMD10, PSME1, PSMG2, PSTPIP2, PTCHD4, PTGES, PTGR1, PTGR3, PUDP, PUM2, PURA, PVRIG, RAB11FIP4, RAB1B, RAB29, RAB38, RAB3D, RAB3IL1, RAB40A, RAB9A, RAB9B, RAC1, RAC2, RACK1, RADX, RALB, RALBP1, RAP2C, RASGEF1A, RASGEF1B, RASL10A, RASSF8, RBL2, RBM41, RBM47, RBMX2, RCOR1, RETREG3, REXO4, RFK, RGL4, RGMA, RGS10, RGS14, RGS16, RHBDL3, RHOBTB2, RIBC1, RICTOR, RIN1, RIN3, RIOK3, RIPPLY3, RMND5A, RND1, RNF112, RNF168, RNF187, RNF20, RNF207, RNF24, RNPEPL1, RP2, RPE, RPGR, RPL10A, RPL12, RPL14, RPL18, RPL18A, RPL22L1, RPL24, RPL29, RPL3, RPL32, RPL34, RPL36, RPL36A, RPL38, RPL39, RPS10, RPS14, RPS15A, RPS18, RPS19, RPS23, RPS26, RPS27L, RPS29, RPS3, RPS4X, RPS6KA3, RPS9, RPUSD4, RRAGA, S100A10, S100A11, S100A13, S100A16, S100A3, S100A4, S100A6, S100A7, S100P, SACK1F, SAP25, SAP30, SAT1, SAXO4, SCAMP1, SCARA3, SCML1, SCN11A, SCNN1A, SCNN1B, SDC1, SDCBP, SDCBP2, SDHA, SEC31B, SECISBP2L, SELENOP, SEMA7A, SENP7, SERF2, SERPINA1, SERPINA5, SERPINB1, SERPINE1, SERPINF2, SERPING1, SESN1, SETD7, SF3B1, SFMBT2, SGPP1, SH2D1A, SH3BP1, SH3BP5, SH3GL3, SH3GLB2, SH3KBP1, SHISA4, SIGLEC6, SIGMAR1, SIL1, SIN3B, SIRPA, SIRPB1, SLC10A4, SLC11A2, SLC12A2, SLC13A4, SLC15A2, SLC16A1, SLC16A12, SLC16A2, SLC16A3, SLC16A8, SLC17A5, SLC18A3, SLC1A3, SLC1A5, SLC22A15, SLC23A2, SLC25A23, SLC25A27, SLC25A43, SLC27A1, SLC29A1, SLC29A3, SLC2A13, SLC30A8, SLC35A1, SLC35C1, SLC38A4, SLC39A2, SLC39A8, SLC44A3, SLC44A5, SLC46A1, SLC52A3, SLC67A1, SLC71A2, SLC7A2, SLC7A8, SLC9A3, SLC9A7, SLC9C2, SLCO3A1, SLCO4C1, SMARCA1, SMARCD2, SMC1A, SMN1, SMN2, SMOC1, SMOC2, SMPD1, SMPDL3A, SMS, SNAP23, SNAPC1, SNCG, SNX12, SNX3, SNX30, SNX33, SOAT1, SOD3, SORL1, SOX13, SOX2, SP100, SP6, SPAG17, SPAG9, SPATA18, SPATA20, SPATS1, SPATS2L, SPEG, SPIN3, SPP1, SPR, SPTBN1, SPTLC2, SPTLC3, SQSTM1, SRPX2, SSC4D, ST3GAL1, ST3GAL4, ST6GAL1, ST6GALNAC6, ST7L, STAG2, STAMBPL1, STAP2, STAT5A, STAT6, STC2, STEAP3, STK17B, STON1-GTF2A1L, STPG3, STRA6, STS, STX16, STX17, STXBP1, STYK1, SUOX, SUPT5H, SUSD6, SYBU, SYCP2L, SYNGR1, SYPL1, SYT12, SYT14, SYTL4, SYTL5, TAB3, TAF4B, TAF5, TAPBPL, TAS2R5, TBC1D17, TBC1D2B, TBC1D4, TBC1D8B, TBL1Y, TBX15, TCEAL1, TCEAL3, TCEAL4, TCEAL5, TCEAL7, TCEAL8, TCEAL9, TCEANC, TCFL5, TCN2, TEDC1, TENT5A, TERF2IP, TESK2, TFE3, TFEB, TFPI, TGFBR3, TGM4, THNSL2, THOC3, TIMM8A, TLCD4, TM2D3, TM9SF4, TMBIM1, TMC4, TMC5, TMC7, TMCO6, TMEM101, TMEM123, TMEM135, TMEM141, TMEM164, TMEM165, TMEM175, TMEM176A, TMEM176B, TMEM187, TMEM219, TMEM243, TMEM47, TMEM54, TMEM63A, TMEM87B, TMEM92, TMPRSS13, TMSB15B, TMSB4X, TMT1A, TNFAIP2, TNFRSF10B, TNFRSF10C, TNFRSF1B, TNFSF9, TNKS, TNNT3, TNS1, TNXB, TOMM20, TOMM70, TOP1MT, TOP2A, TOR1AIP2, TOR4A, TP53, TP53INP1, TP73, TPRA1, TPRG1L, TPX2, TRAF2, TRANK1, TRAPPC2, TRAPPC4, TRAPPC9, TRIM14, TRIM16, TRIM17, TRIM25, TRIM27, TRIM29, TRIM32, TRIM38, TRIM62, TRIM66, TRIM7, TRIP10, TRIQK, TRMT1L, TRO, TRPC5OS, TRPV2, TRPV3, TRPV6, TSC1, TSC22D3, TSC22D4, TSFM, TSHZ1, TSLIG2, TSPAN15, TSPAN5, TSPYL2, TSTD1, TUBA3D, TVP23B, TVP23C-CDRT4, TWIST2, TXN, TXNDC16, TXNIP, TXNRD3, TYW1B, UAP1L1, UBA1, UBALD2, UBE2D1, UBE2G1, UBE2H, UBE2L6, UBE2O, UBE4A, UBN2, UBXN4, UCP2, UNC13D, UNC5B, UNC93B1, UQCC1, UQCRC2, URB1, USHBP1, USP11, USP40, USP46, UVRAG, VAMP5, VCAN, VOPP1, VPS13B, VPS33B, VSIG10L, VWCE, VWDE, WASHC2C, WDR19, WDR44, WDR86, WDTC1, WHAMM, WHRN, WIPI2, WNT7A, WWOX, WWP1, XKR6, ZAN, ZBED5, ZBTB33, ZC3HAV1, ZCCHC3, ZDHHC9, ZER1, ZMAT3, ZNF117, ZNF175, ZNF214, ZNF215, ZNF217, ZNF224, ZNF251, ZNF280C, ZNF284, ZNF285, ZNF33B, ZNF385A, ZNF385C, ZNF395, ZNF467, ZNF487, ZNF501, ZNF514, ZNF550, ZNF555, ZNF558, ZNF562, ZNF572, ZNF577, ZNF581, ZNF584, ZNF600, ZNF691, ZNF697, ZNF717, ZNF730, ZNF761, ZNF780A, ZNF83, ZNF841, ZNF862, ZNHIT6, ZSCAN26

Column: hmg-2022-ce-00614_hernandez_supp_table_1_ddac303.xlsx-Gene_lists-Matrisome_all
Caption: and Biological Processes (Fig. 2B) on matrix-related genes represented in the iAstro DEG list. **Supplementary Material, Table S1**  Click here for additional data file
Genes (1022): A2M, A2ML1, ABI3BP, ACAN, ADAM10, ADAM11, ADAM12, ADAM15, ADAM17, ADAM18, ADAM19, ADAM2, ADAM20, ADAM21, ADAM22, ADAM23, ADAM28, ADAM29, ADAM30, ADAM32, ADAM33, ADAM7, ADAM8, ADAM9, ADAMDEC1, ADAMTS1, ADAMTS10, ADAMTS12, ADAMTS13, ADAMTS14, ADAMTS15, ADAMTS16, ADAMTS17, ADAMTS18, ADAMTS19, ADAMTS2, ADAMTS20, ADAMTS3, ADAMTS4, ADAMTS5, ADAMTS6, ADAMTS7, ADAMTS8, ADAMTS9, ADAMTSL1, ADAMTSL2, ADAMTSL3, ADAMTSL4, ADAMTSL5, ADIPOQ, AEBP1, AGRN, AGT, AMBN, AMBP, AMELX, AMELY, AMH, ANGPT1, ANGPT2, ANGPT4, ANGPTL1, ANGPTL2, ANGPTL3, ANGPTL4, ANGPTL5, ANGPTL6, ANGPTL7, ANOS1, ANXA1, ANXA10, ANXA11, ANXA13, ANXA2, ANXA3, ANXA4, ANXA5, ANXA6, ANXA7, ANXA8, ANXA8L1, ANXA9, AREG, ARTN, ASPN, ASTL, BCAN, BDNF, BGLAP, BGN, BMP1, BMP10, BMP15, BMP2, BMP3, BMP4, BMP5, BMP6, BMP7, BMP8A, BMP8B, BMPER, BRINP2, BRINP3, BSPH1, BTC, C17orf58, C1QA, C1QB, C1QC, C1QL1, C1QL2, C1QL3, C1QL4, C1QTNF1, C1QTNF2, C1QTNF3, C1QTNF4, C1QTNF5, C1QTNF6, C1QTNF7, C1QTNF8, C1QTNF9, C1QTNF9B, CBLN1, CBLN2, CBLN3, CBLN4, CCBE1, CCL1, CCL11, CCL13, CCL14, CCL15, CCL16, CCL17, CCL18, CCL19, CCL2, CCL20, CCL21, CCL22, CCL23, CCL24, CCL25, CCL26, CCL27, CCL28, CCL3, CCL3L3, CCL4, CCL4L1, CCL4L2, CCL5, CCL7, CCL8, CCN1, CCN2, CCN4, CCN5, CCN6, CD109, CD209, CDCP2, CELA1, CELA2A, CELA2B, CELA3A, CELA3B, CFC1, CFC1B, CHAD, CHADL, CHRD, CHRDL1, CHRDL2, CILP, CILP2, CLC, CLCF1, CLEC10A, CLEC11A, CLEC12A, CLEC12B, CLEC14A, CLEC17A, CLEC18A, CLEC18B, CLEC18C, CLEC19A, CLEC1A, CLEC1B, CLEC2A, CLEC2B, CLEC2D, CLEC2L, CLEC3A, CLEC3B, CLEC4A, CLEC4C, CLEC4D, CLEC4E, CLEC4F, CLEC4G, CLEC4M, CLEC5A, CLEC6A, CLEC7A, CLEC9A, CNTF, COCH, COL10A1, COL11A1, COL11A2, COL12A1, COL13A1, COL14A1, COL15A1, COL16A1, COL17A1, COL18A1, COL19A1, COL1A1, COL1A2, COL20A1, COL21A1, COL22A1, COL23A1, COL24A1, COL25A1, COL26A1, COL27A1, COL28A1, COL2A1, COL3A1, COL4A1, COL4A2, COL4A3, COL4A4, COL4A5, COL4A6, COL5A1, COL5A2, COL5A3, COL6A1, COL6A2, COL6A3, COL6A5, COL6A6, COL7A1, COL8A1, COL8A2, COL9A1, COL9A2, COL9A3, COLEC10, COLEC11, COLEC12, COLQ, COMP, CPAMD8, CPN2, CRELD1, CRELD2, CRHBP, CRIM1, CRIPTO, CRISPLD1, CRISPLD2, CRLF1, CRLF3, CRNN, CSF1, CSF2, CSF3, CSH1, CSH2, CSHL1, CSPG4, CSPG5, CST1, CST11, CST2, CST3, CST4, CST5, CST6, CST7, CST8, CST9, CST9L, CSTA, CSTB, CSTL1, CTF1, CTHRC1, CTSA, CTSB, CTSC, CTSD, CTSE, CTSF, CTSG, CTSH, CTSK, CTSL, CTSO, CTSS, CTSV, CTSW, CTSZ, CX3CL1, CXCL1, CXCL10, CXCL11, CXCL12, CXCL13, CXCL14, CXCL2, CXCL3, CXCL5, CXCL6, CXCL8, CXCL9, DCN, DHH, DMBT1, DMP1, DPT, DSPP, EBI3, ECM1, ECM2, EDA, EDIL3, EFEMP1, EFEMP2, EGF, EGFL6, EGFL7, EGFL8, EGFLAM, EGLN1, EGLN2, EGLN3, ELANE, ELFN1, ELFN2, ELN, ELSPBP1, EMCN, EMID1, EMILIN1, EMILIN2, EMILIN3, EPGN, EPO, EPYC, EREG, ESM1, EYS, F10, F12, F13A1, F13B, F2, F7, F9, FAM20A, FAM20B, FAM20C, FASLG, FBLN1, FBLN2, FBLN5, FBLN7, FBN1, FBN2, FBN3, FCN1, FCN2, FCN3, FGA, FGB, FGF1, FGF10, FGF11, FGF12, FGF13, FGF14, FGF16, FGF17, FGF18, FGF19, FGF2, FGF20, FGF21, FGF22, FGF23, FGF3, FGF4, FGF5, FGF6, FGF7, FGF8, FGF9, FGFBP1, FGFBP2, FGFBP3, FGG, FGL1, FGL2, FLG, FLG2, FLT3LG, FMOD, FN1, FNDC1, FNDC7, FNDC8, FRAS1, FREM1, FREM2, FREM3, FRZB, FST, FSTL1, FSTL3, GAS6, GDF1, GDF10, GDF11, GDF15, GDF2, GDF3, GDF5, GDF6, GDF7, GDF9, GDNF, GH1, GH2, GLDN, GPC1, GPC2, GPC3, GPC4, GPC5, GPC6, GREM1, GRIFIN, HABP2, HAPLN1, HAPLN2, HAPLN3, HAPLN4, HBEGF, HCFC1, HCFC2, HGF, HGFAC, HHIP, HMCN1, HMCN2, HMSD, HPSE, HPSE2, HPX, HRG, HRNR, HSPG2, HTRA1, HTRA3, HTRA4, HYAL1, HYAL2, HYAL3, HYAL4, IBSP, IFNA1, IFNA10, IFNA13, IFNA14, IFNA16, IFNA17, IFNA2, IFNA21, IFNA4, IFNA5, IFNA6, IFNA7, IFNA8, IFNB1, IFNE, IFNG, IFNK, IFNW1, IGF1, IGF2, IGFALS, IGFBP1, IGFBP2, IGFBP3, IGFBP4, IGFBP5, IGFBP6, IGFBP7, IGFBPL1, IGSF10, IHH, IL10, IL11, IL12A, IL12B, IL13, IL15, IL16, IL17A, IL17B, IL17C, IL17D, IL17F, IL18, IL19, IL1A, IL1B, IL1RN, IL2, IL20, IL22, IL23A, IL24, IL25, IL26, IL3, IL34, IL36A, IL36B, IL36G, IL36RN, IL37, IL38, IL4, IL5, IL6, IL7, IL9, IMPG1, IMPG2, INHA, INHBA, INHBB, INHBC, INHBE, INS, INS-IGF2, INSL3, INSL5, INSL6, INTS14, INTS6L, ISM1, ISM2, ITIH1, ITIH2, ITIH3, ITIH4, ITIH5, ITIH6, ITLN1, ITLN2, KAZALD1, KCP, KERA, KITLG, KNG1, KY, LAMA1, LAMA2, LAMA3, LAMA4, LAMA5, LAMB1, LAMB2, LAMB3, LAMB4, LAMC1, LAMC2, LAMC3, LEFTY1, LEFTY2, LEP, LGALS1, LGALS12, LGALS13, LGALS14, LGALS16, LGALS2, LGALS3, LGALS4, LGALS7, LGALS8, LGALS9, LGALS9B, LGALS9C, LGALSL, LGI1, LGI2, LGI3, LGI4, LIF, LMAN1, LMAN1L, LOX, LOXL1, LOXL2, LOXL3, LOXL4, LPA, LRG1, LTA, LTB, LTBP1, LTBP2, LTBP3, LTBP4, LUM, MASP1, MASP2, MATN1, MATN2, MATN3, MATN4, MBL2, MDK, MEGF10, MEGF11, MEGF6, MEGF8, MEGF9, MEP1A, MEP1B, MEPE, MFAP1, MFAP2, MFAP3, MFAP4, MFAP5, MFGE8, MGP, MMP1, MMP10, MMP11, MMP12, MMP13, MMP14, MMP15, MMP16, MMP17, MMP19, MMP2, MMP20, MMP21, MMP23B, MMP24, MMP25, MMP26, MMP27, MMP28, MMP3, MMP7, MMP8, MMP9, MMRN1, MMRN2, MST1, MSTN, MUC1, MUC12, MUC13, MUC15, MUC16, MUC17, MUC19, MUC2, MUC20, MUC21, MUC22, MUC3A, MUC4, MUC5AC, MUC5B, MUC6, MUC7, MUC8, MUCL1, MXRA5, NCAN, NDNF, NELL1, NELL2, NGF, NGLY1, NID1, NID2, NODAL, NPNT, NRG1, NRG2, NRG3, NRG4, NRTN, NTF3, NTF4, NTN1, NTN3, NTN4, NTN5, NTNG1, NTNG2, NYX, OGFOD1, OGFOD2, OGN, OIT3, OMD, OPRPN, OPTC, OSM, OTOG, OTOL1, OVGP1, P3H1, P3H2, P3H3, P4HA1, P4HA2, P4HA3, P4HTM, PAMR1, PAPLN, PAPPA, PAPPA2, PARM1, PCOLCE, PCOLCE2, PCSK5, PCSK6, PDGFA, PDGFB, PDGFC, PDGFD, PF4, PF4V1, PGF, PI3, PIK3IP1, PLAT, PLAU, PLG, PLOD1, PLOD2, PLOD3, PLXDC1, PLXDC2, PLXNA1, PLXNA2, PLXNA3, PLXNA4, PLXNB1, PLXNB2, PLXNB3, PLXNC1, PLXND1, PODN, PODNL1, POMZP3, POSTN, PPBP, PRELP, PRG2, PRG3, PRG4, PRL, PRSS1, PRSS12, PRSS2, PRSS3, PSPN, PTN, PXDN, PXDNL, PZP, REG1A, REG1B, REG3A, REG3G, REG4, RELN, RPTN, RSPO1, RSPO2, RSPO3, RSPO4, S100A1, S100A10, S100A11, S100A12, S100A13, S100A14, S100A16, S100A2, S100A3, S100A4, S100A5, S100A6, S100A7, S100A7A, S100A8, S100A9, S100B, S100G, S100P, S100Z, SBSPON, SCUBE1, SCUBE2, SCUBE3, SDC1, SDC2, SDC3, SDC4, SEMA3A, SEMA3B, SEMA3C, SEMA3D, SEMA3E, SEMA3F, SEMA3G, SEMA4A, SEMA4B, SEMA4C, SEMA4D, SEMA4F, SEMA4G, SEMA5A, SEMA5B, SEMA6A, SEMA6B, SEMA6C, SEMA6D, SEMA7A, SERPINA1, SERPINA10, SERPINA11, SERPINA12, SERPINA2, SERPINA3, SERPINA4, SERPINA5, SERPINA6, SERPINA7, SERPINA9, SERPINB1, SERPINB10, SERPINB11, SERPINB12, SERPINB13, SERPINB2, SERPINB3, SERPINB4, SERPINB5, SERPINB6, SERPINB7, SERPINB8, SERPINB9, SERPINC1, SERPIND1, SERPINE1, SERPINE2, SERPINE3, SERPINF1, SERPINF2, SERPING1, SERPINH1, SERPINI1, SERPINI2, SFRP1, SFRP2, SFRP4, SFRP5, SFTA2, SFTPA1, SFTPA2, SFTPB, SFTPC, SFTPD, SHH, SLIT1, SLIT2, SLIT3, SLPI, SMOC1, SMOC2, SNED1, SPAM1, SPARC, SPARCL1, SPOCK1, SPOCK2, SPOCK3, SPON1, SPON2, SPP1, SRGN, SRPX, SRPX2, ST14, SULF1, SULF2, SVEP1, TCHH, TCHHL1, TECTA, TECTB, TGFA, TGFB1, TGFB2, TGFB3, TGFBI, TGM1, TGM2, TGM3, TGM4, TGM5, TGM6, TGM7, THBS1, THBS2, THBS3, THBS4, THPO, THSD4, TIMP1, TIMP2, TIMP3, TIMP4, TINAG, TINAGL1, TLL1, TLL2, TMPRSS15, TNC, TNF, TNFAIP6, TNFSF10, TNFSF11, TNFSF12, TNFSF13, TNFSF13B, TNFSF14, TNFSF15, TNFSF18, TNFSF4, TNFSF8, TNFSF9, TNN, TNR, TNXB, TPO, TSKU, TSPEAR, VCAN, VEGFA, VEGFB, VEGFC, VEGFD, VIT, VTN, VWA1, VWA2, VWA3A, VWA3B, VWA5A, VWA5B1, VWA5B2, VWA7, VWC2, VWC2L, VWCE, VWDE, VWF, WFIKKN1, WFIKKN2, WIF1, WNT1, WNT10A, WNT10B, WNT11, WNT16, WNT2, WNT2B, WNT3, WNT3A, WNT4, WNT5A, WNT5B, WNT6, WNT7A, WNT7B, WNT8A, WNT8B, WNT9A, WNT9B, XCL1, XCL2, ZFP91, ZP1, ZP2, ZP3, ZP4, ZPLD1

Column: hmg-2022-ce-00614_hernandez_supp_table_1_ddac303.xlsx-Gene_lists-Matrisome_dysrg_in_iBMEC_171
Caption: and Biological Processes (Fig. 2B) on matrix-related genes represented in the iAstro DEG list. **Supplementary Material, Table S1**  Click here for additional data file
Genes (171): ADAM12, ADAM17, ADAM23, ADAM8, ADAMTS17, ADAMTS18, ADAMTS6, ADAMTS7, AGRN, ANGPTL2, ANOS1, ANXA11, ANXA2, BMP4, BMP5, BMP7, BMPER, C1QL2, C1QL3, C1QL4, C1QTNF1, C1QTNF6, CBLN1, CCBE1, CCL2, CCN1, CCN2, COL10A1, COL14A1, COL17A1, COL18A1, COL1A1, COL26A1, COL3A1, COL4A5, COL5A1, COL9A3, COLEC12, CPAMD8, CRELD2, CRHBP, CRISPLD1, CRISPLD2, CSF1, CTSF, CTSL, CXCL12, CXCL14, DCN, EBI3, EDIL3, EFEMP1, EGF, EGFL7, ELN, FAM20A, FBN3, FGF2, FGF9, FST, GAS6, GDF11, GDF15, GDF6, GDNF, GPC2, GPC3, GPC4, GPC6, HAPLN1, HAPLN4, HHIP, HMCN1, HMCN2, HPSE, HTRA1, HYAL2, IGF2, IGFBP2, IGFBP3, IGFBP4, IGFBP7, IGFBPL1, IL16, LAMA1, LAMC1, LEFTY1, LEFTY2, LGALS3, LGALS8, LGI2, LGI4, LOX, LOXL1, LOXL2, LTBP1, MASP1, MEGF9, MFAP2, MFAP5, MMP10, MMP17, MMP2, MMP9, MMRN2, MUC12, MUC16, MUC19, MUC3A, NDNF, NID2, NPNT, PDGFC, PDGFD, PGF, PIK3IP1, PLAU, PLOD1, PLXDC2, POMZP3, POSTN, RELN, RSPO1, RSPO3, S100A10, S100A11, S100A13, S100A16, S100A3, S100A4, S100A6, S100A7, S100P, SCUBE3, SDC1, SDC2, SEMA3A, SEMA3C, SEMA3D, SEMA7A, SERPINA1, SERPINA5, SERPINB1, SERPINE1, SERPINF2, SERPING1, SERPINH1, SMOC1, SMOC2, SPARCL1, SPOCK1, SPOCK3, SPP1, SRPX2, SULF2, TGFB3, TGM4, THBS1, TNFSF9, TNXB, VCAN, VWA3A, VWC2, VWCE, VWDE, WNT10A, WNT3, WNT4, WNT6, WNT7A, WNT7B

Column: hmg-2022-ce-00614_hernandez_supp_table_1_ddac303.xlsx-Gene_lists-Matrisome_up_in_iBMEC_94
Caption: and Biological Processes (Fig. 2B) on matrix-related genes represented in the iAstro DEG list. **Supplementary Material, Table S1**  Click here for additional data file
Genes (94): ADAM17, ADAM23, ADAMTS17, ADAMTS18, ADAMTS6, ADAMTS7, AGRN, ANGPTL2, ANXA2, BMP4, BMP5, BMP7, BMPER, C1QL4, CBLN1, CCN1, CCN2, COL10A1, COL14A1, COL17A1, COL18A1, COL1A1, COL26A1, COL3A1, COL5A1, COL9A3, CRELD2, CRHBP, CRISPLD1, CRISPLD2, CTSF, CTSL, CXCL12, CXCL14, DCN, EDIL3, EGFL7, ELN, FAM20A, FBN3, FGF9, GDF6, GDNF, GPC2, GPC6, HAPLN4, HHIP, HMCN1, HMCN2, HTRA1, HYAL2, IGFBP2, IGFBP3, IGFBP7, LAMC1, LEFTY2, LOX, LOXL1, LOXL2, LTBP1, MEGF9, MFAP2, MMP10, MMP17, MMP2, MMP9, NDNF, PDGFC, PDGFD, PLOD1, PLXDC2, POSTN, RELN, RSPO1, RSPO3, SCUBE3, SDC2, SEMA3A, SEMA3C, SEMA3D, SERPINH1, SPARCL1, SPOCK1, SPOCK3, SULF2, TGFB3, THBS1, VWA3A, VWC2, WNT10A, WNT3, WNT4, WNT6, WNT7B

Column: hmg-2022-ce-00614_hernandez_supp_table_1_ddac303.xlsx-Gene_lists-Matrisome_down_in_iBMEC_77
Caption: and Biological Processes (Fig. 2B) on matrix-related genes represented in the iAstro DEG list. **Supplementary Material, Table S1**  Click here for additional data file
Genes (77): ADAM12, ADAM8, ANOS1, ANXA11, C1QL2, C1QL3, C1QTNF1, C1QTNF6, CCBE1, CCL2, COL4A5, COLEC12, CPAMD8, CSF1, EBI3, EFEMP1, EGF, FGF2, FST, GAS6, GDF11, GDF15, GPC3, GPC4, HAPLN1, HPSE, IGF2, IGFBP4, IGFBPL1, IL16, LAMA1, LEFTY1, LGALS3, LGALS8, LGI2, LGI4, MASP1, MFAP5, MMRN2, MUC12, MUC16, MUC19, MUC3A, NID2, NPNT, PGF, PIK3IP1, PLAU, POMZP3, S100A10, S100A11, S100A13, S100A16, S100A3, S100A4, S100A6, S100A7, S100P, SDC1, SEMA7A, SERPINA1, SERPINA5, SERPINB1, SERPINE1, SERPINF2, SERPING1, SMOC1, SMOC2, SPP1, SRPX2, TGM4, TNFSF9, TNXB, VCAN, VWCE, VWDE, WNT7A
